Paper: PMC4159871
Gene lists read by software from the paper's tables and supplementary files (Rummagene). Names were converted to human gene symbols, whatever the organism studied; row order is not kept.

Column: ijms-15-14610.pdf-2-Modification_Position
Genes (6): C2, C3, C4A, C5, C6, C7
